Paper: PMC4794247
Source: Rummagene, which extracts columns of genes from supplementary tables. Genes are given as human symbols even where the study used another organism, and not in the table's order.

Column: pbio.1002416.s006.docx-0-ALMS1
Caption: not been reported. We therefore included TMEM17 in a panel of 101 ciliary genes (**S1 Table**)  Target sequence analysis of 101 known and candidate ciliopathy genes uncovers a homozygous mutation in TMEM17 1.(DOCX)  Click here for additional data file
Genes (22): ANKS6, ATXN10, BBIP1, BBS1, BBS2, BBS4, BBS5, BBS7, CCDC28B, CCP110, CDC42, CEP162, CEP164, CROCC, CSPP1, DNAAF4, DYNC2H1, DZIP1, EFHC1, EVC, EVC2, EXOC8

Column: pbio.1002416.s006.docx-0-FAN1
Genes (18): DRC4, FBF1, GLI1, GLI2, GLI3, GLIS3, HYLS1, IFT122, IFT140, IFT172, IFT43, IFT80, INPP5B, JADE1, KIF14, KIF7, MRE11, NEK1

Column: pbio.1002416.s006.docx-0-NPHP4
Genes (22): DYNC2I1, DYNC2I2, PDE6D, PIK3C2A, RAB8A, SLC41A1, SSNA1, SUFU, TCTN1, TCTN3, TEKT1, TEKT2, TEKT3, TEKT4, TEKT5, TMEM138, TMEM218, TMEM231, TMEM80, TRAM1, WDR35, ZNF423
